Paper: PMC7493918
Gene lists read by software from the paper's tables and supplementary files (Rummagene). Names were converted to human gene symbols, whatever the organism studied; row order is not kept.

Column: 41598_2020_72011_MOESM1_ESM.docx-0-Gene
Caption: major portion of the rumen bacterial population. A principal coordinate analysis (PCoA) (supplementary figure **S3**)  Supplementary Information 1
Genes (29): THEMIS, BBS7, MRAP2, NT5E, ZNF292, IRF4, GMDS, ANXA5, EXOSC9, KIF2B, RARS2, SMIM8, ORC3, SOX14, CFAP206, PTPRK, HTR1E, SLC35A1, SNX14, CLDN18, EXOC2, AKIRIN2, CCNA2, CYB5R4, TBX18, A4GNT, DBR1, CEP162, CGA
